Paper: PMC13726028
Gene lists read by software from the paper's tables and supplementary files (Rummagene). Names were converted to human gene symbols, whatever the organism studied; row order is not kept.

Column: 12912_2026_5443_MOESM1_ESM.docx-0-Item_No
Genes (6): KRT1, KRT3, KRT4, KRT5, KRT7, KRT9
